Paper: PMC10236638
Gene lists read by software from the paper's tables and supplementary files (Rummagene). Names were converted to human gene symbols, whatever the organism studied; row order is not kept.

Column: CAS-114-2471-s003.docx-1-GeneID
Caption: to achieve transient knockdown with 20 nM siRNA according to the manufacturer's instructions (Table **S1**)  Table S1‐S7  Click here for additional data file
Genes (172): AAK1, ACVR1B, ACVRL1, ADCK1, AKAP13, AKT1, AKT3, ARAF, ATM, ATP23, AURKA, BCKDK, BCR, BMPR1B, BRD4, BRSK1, BRSK2, CAMK1D, CAMK4, CAMKK2, CDC42BPB, CDC42BPG, CDK1, CDK10, CDK11B, CDK14, CDK16, CDK18, CDK5, CDK7, CDK8, CDK9, CDKL3, CDKL4, CHEK2, CIT, CLK1, CLK3, CPNE3, CSNK1D, CSNK1G1, CSNK1G2, CSNK1G3, DAPK2, DAPK3, DMPK, DYRK1B, DYRK3, DYRK4, EGFR, ENG, ERN1, FAM20C, FASTK, GAK, GRK2, GRK3, GRK4, GRK5, GRK6, GSK3A, HIPK2, HUNK, IRAK1, IRAK3, IRAK4, ITPKA, LIMK1, LIMK2, LMTK2, LOC102724428, LRRK2, LTBP4, MAP2K2, MAP2K3, MAP2K7, MAP3K10, MAP3K11, MAP3K12, MAP3K13, MAP3K14, MAP3K3, MAP3K5, MAP3K8, MAP3K9, MAP4K1, MAP4K2, MAP4K3, MAPK10, MAPK11, MAPK15, MAPK7, MAPK9, MARK1, MARK2, MARK4, MAST1, MAST2, MAST3, MELK, MINK1, MKNK2, MTOR, MYLK, NEK2, NEK7, NEK8, NIM1K, NME2, NUAK2, PAK4, PASK, PBK, PDK1, PDK2, PDK4, PIM1, PIM2, PIM3, PINK1, PKMYT1, PKN1, PKN2, PKN3, PLK2, PRKAA1, PRKAA2, PRKAB2, PRKACA, PRKACB, PRKAG2, PRKCB, PRKCD, PRKCG, PRKCH, PRKCI, PRKCQ, PRKCZ, PRKDC, PRKG2, PTK2B, RIPK2, RPS6KA2, RPS6KA4, SGK1, SGK2, SIK1, SIK3, SRPK1, STK10, STK11, STK24, STK3, STK32B, STK35, STK38L, TAF1, TAOK2, TBK1, TESK1, TGFBR3, TTBK1, TTBK2, TTK, UHMK1, ULK1, ULK3, VRK1, VRK2, WNK1, WNK2, WNK4

Column: CAS-114-2471-s003.docx-1-GeneName
Caption: to achieve transient knockdown with 20 nM siRNA according to the manufacturer's instructions (Table **S1**)  Table S1‐S7  Click here for additional data file
Genes (172): AAK1, ACVR1B, ACVRL1, ADCK1, AKAP13, AKT1, AKT3, ARAF, ATM, ATP23, AURKA, BCKDK, BCR, BMPR1B, BRD4, BRSK1, BRSK2, CAMK1D, CAMK4, CAMKK2, CDC42BPB, CDC42BPG, CDK1, CDK10, CDK11B, CDK14, CDK16, CDK18, CDK5, CDK7, CDK8, CDK9, CDKL3, CDKL4, CHEK2, CIT, CLK1, CLK3, CPNE3, CSNK1D, CSNK1G1, CSNK1G2, CSNK1G3, DAPK2, DAPK3, DMPK, DYRK1B, DYRK3, DYRK4, EGFR, ENG, ERN1, FAM20C, FASTK, GAK, GRK2, GRK3, GRK4, GRK5, GRK6, GSK3A, HIPK2, HUNK, IRAK1, IRAK3, IRAK4, ITPKA, LIMK1, LIMK2, LMTK2, LRRK2, LTBP4, MAP2K2, MAP2K3, MAP2K7, MAP3K10, MAP3K11, MAP3K12, MAP3K13, MAP3K14, MAP3K3, MAP3K5, MAP3K8, MAP3K9, MAP4K1, MAP4K2, MAP4K3, MAPK10, MAPK11, MAPK15, MAPK7, MAPK9, MARK1, MARK2, MARK4, MAST1, MAST2, MAST3, MELK, MINK1, MKNK2, MTOR, MYLK, NEK2, NEK7, NEK8, NIM1K, NME2, NUAK2, PAK4, PAK6, PASK, PBK, PDK1, PDK2, PDK4, PIM1, PIM2, PIM3, PINK1, PKMYT1, PKN1, PKN2, PKN3, PLK2, PRKAA1, PRKAA2, PRKAB2, PRKACA, PRKACB, PRKAG2, PRKCB, PRKCD, PRKCG, PRKCH, PRKCI, PRKCQ, PRKCZ, PRKDC, PRKG2, PTK2B, RIPK2, RPS6KA2, RPS6KA4, SGK1, SGK2, SIK1, SIK3, SRPK1, STK10, STK11, STK24, STK3, STK32B, STK35, STK38L, TAF1, TAOK2, TBK1, TESK1, TGFBR3, TTBK1, TTBK2, TTK, UHMK1, ULK1, ULK3, VRK1, VRK2, WNK1, WNK2, WNK4
